Paper: PMC12351269
Source: Rummagene, which extracts columns of genes from supplementary tables. Genes are given as human symbols even where the study used another organism, and not in the table's order.

Column: v2.xml-Table_4-Position
Genes (8): BMAL1, CLOCK, NR1D1, NR1D2, PER1, PER2, RORA, RORB

Column: v2.xml-Table_5-Circadian_Gene
Genes (13): BMAL1, CLOCK, CRY1, CRY2, FLVCR2, NR1D1, NR1D2, PER1, PER2, PER3, RORA, RORB, RORC
